Paper: PMC4771175 (part 9 of 21)
Source: Rummagene, which extracts columns of genes from supplementary tables. Genes are given as human symbols even where the study used another organism, and not in the table's order.

Column: pcbi.1004765.s016.xlsx-A_Reactome_gene_lists-Unnamed_61
Genes (263): ACOX1, ANO8, APEH, ARAF, ARHGEF17, ARHGEF7, ATP6V1C1, AVPR2, B3GNT9, BTC, BTK, CAMK2D, CCL23, CCNE2, CCR3, CD14, CD47, CDC27, CDK5RAP2, CDKN2B, CHRNA7, CHRNB2, CLOCK, CNIH1, COL26A1, COL9A3, COPZ1, CSF2, CXCL12, CXCL5, CYFIP1, CYP2C9, CYP4F11, CYS1, DDC, DGKI, DST, DUSP1, DUSP16, DUSP2, DUSP4, DUSP5, DUSP7, DUSP8, DUSP9, ECT2, EDA, EGF, ELMO2, ERBB4, ERCC3, ESPL1, FBXO27, FGA, FGF17, FGF20, FGF22, FGF6, FGF8, FGF9, FGFR1, FGFR2, FURIN, FZD4, GABRB3, GCNT1, GMPPB, GNA14, GNG7, GPAT4, GPC5, GSK3B, GTF2H4, H1-3, H1-5, H2AC6, H2BC9, HDAC3, HERC2, HLA-DRA, IFITM1, IFNB1, IFT38, ITGB1, ITPR1, JADE2, JUN, KAT5, KCNJ15, KIT, KITLG, LAMA3, LAMTOR1, LHB, LIMK2, LIN37, LIN54, LMNA, LMNB1, LPIN3, MADCAM1, MAML1, MAP3K1, MAPK14, MAPK3, MAPK8, MAPK9, MAPKAP1, MBOAT2, MED25, MMP1, MRPS16, MRPS17, MRPS18A, MT-ATP6, NDC80, NDEL1, NDUFA6, NDUFB6, NECTIN3, NFKBIA, NFYB, NR2F2, NRP1, NUDT18, NUF2, NUP107, NUP155, NUP214, NUP35, NUP85, NUP88, NUP93, OPLAH, OPN1LW, OR13C9, P4HB, PCCA, PCM1, PCNA, PDE6B, PECAM1, PIAS4, PITPNB, PLD4, PLOD3, POLD3, POLD4, POLK, POLR1D, POLR1E, POLR2F, POLR2G, POLR2H, POM121, POMC, PPP1R12B, PPP2CA, PPP2CB, PPP2R1A, PPP2R1B, PRKACA, PRKACB, PRKAG2, PSENEN, PSMA1, PSMA3, PSMA7, PSMB1, PSMB2, PSMB9, PSMC4, PSMC6, PSMD13, PSMD14, PSMD3, PSMD4, PSMD5, PSMD7, PSMD9, PSME1, PSME2, PSME3, PSMF1, PTAFR, PTH2, PTPN6, RASGRF2, RBX1, REL, RELA, RFC3, RFC4, RNF8, RNGTT, RPA2, RPL10, RPL15, RPL23A, RPL35, RPL39, RPL3L, RPL9, RPLP1, RPP21, RPS10, RPS13, RPS14, RPS15, RPS16, RPS17, RPS27A, RPS6KA5, S100A12, SAMHD1, SAP18, SAP30, SDC1, SEC13, SEH1L, SEMA4D, SENP1, SERPINA1, SERPING1, SESN2, SGPP2, SKP1, SLC12A6, SLC39A10, SLC4A4, SMC3, SRI, ST3GAL4, ST6GALNAC6, STX4, SYK, SYVN1, TAF9B, TAP2, TBL1XR1, TBXAS1, TCEA1, TGS1, TKFC, TLE5, TRAPPC2L, TRAPPC4, TRAT1, TRIM33, TRIM56, TRIM72, TSC1, TUBA4A, TUBG1, UBB, UBC, UBE2E1, UVSSA, VAV3, WNT11, WRAP53, XAB2, YWHAZ

Column: pcbi.1004765.s016.xlsx-A_Reactome_gene_lists-Unnamed_62
Genes (252): ACOX2, AGO1, ANO9, APOA1, ARF1, ARHGEF18, ARHGEF9, ATP6V1C2, BDKRB1, BTK, BTRC, CACNA1C, CALM1, CAMK2G, CCL25, CCR4, CCS, CD19, CD48, CDC45, CDK6, CHD3, CHRNA9, CHRNB3, CNGA2, CNIH2, COL27A1, CPD, CPT1A, CREB1, CSF2RA, CXCL13, CXCL6, CYFIP2, CYP2D6, CYP4F12, DCN, DCTN1, DGKK, DIO1, DUSP10, DUSP2, DUSP4, DUSP5, DUSP6, DUSP8, DUSP9, EDA2R, EGF, EGFR, ELOC, ERBB2, ERCC4, EREG, F11R, FAM13A, FBXO3, FBXO5, FGB, FGF18, FGF22, FGF23, FGF7, FGF9, FGFR1, FGFR2, FGFR3, FYN, FZD5, GABRG2, GCNT3, GNA15, GNE, GNG8, GPC6, GTF2H5, H1-2, H1-4, H2AC7, H2BC11, HBEGF, HDAC8, HLA-DRB1, HUWE1, IFITM2, IRF1, ITGB4, ITPR2, JADE3, KCNJ16, KITLG, KL, LAMB3, LAMTOR2, LIN52, LIN9, LMNB1, LYN, MAD1L1, MAML2, MAP3K7, MAPK1, MAPK3, MAPKAPK2, MBD2, MBOAT4, MBOAT7, MDC1, MDM2, MED26, MMP10, MRPS17, MRPS18A, MRPS18B, MT-ATP8, NDE1, NDUFA7, NDUFB7, NECTIN4, NFKBIB, NFYC, NRP2, NSL1, NUDT5, NUP107, NUP133, NUP160, NUP35, NUP37, NUP88, NUP93, NUP98, OLAH, OPN1MW, OR13D1, PAPSS1, PCCB, PCK1, PCNT, PDE6G, PECAM1, PF4, PKMYT1, PLA2G10, PLPP4, POLD4, POLE, POLR1E, POLR2A, POLR2E, POLR2G, POLR2H, POLR2I, PPIA, PPIB, PPP1CA, PPP2CB, PPP2R1A, PPP2R1B, PPP2R5D, PPP4C, PRKACA, PRKACB, PRKACG, PRKAG3, PSMA2, PSMA4, PSMA8, PSMB10, PSMB3, PSMC1, PSMC5, PSMD1, PSMD14, PSMD2, PSMD4, PSMD5, PSMD6, PSMD8, PSME1, PSME2, PSME3, PSME4, PTH2R, PTPN1, PTTG1, QTGAL, RAC1, RELA, RFC4, RFC5, RHOA, RIPK2, RNMT, RPA1, RPA3, RPL10A, RPL17, RPL24, RPL35A, RPL3L, RPL4, RPLP0, RPLP2, RPP25, RPS11, RPS14, RPS15, RPS15A, RPS17, RPS18, RPS27A, S100A12, S100B, SAP30, SAP30BP, SEC16A, SEMA5A, SENP2, SERPINE1, SESN3, SKP1, SKP2, SLC12A7, SLC39A14, SLC4A5, SMC5, SMPD1, SOCS1, SOD1, SPRED1, ST6GAL1, ST8SIA1, STAT1, TAPBP, TBC1D8B, TBP, TEC, TPCN1, TRAPPC3, TRAPPC5, TSC2, TTN, TUBB, UBA52, UBC, UBE2M, VAV1, WNT5A, XAB2, XRCC1, YWHAE

Column: pcbi.1004765.s016.xlsx-A_Reactome_gene_lists-Unnamed_63
Genes (252): ACOX3, AGO2, AGPS, APOA1, APOA4, ARHGEF2, ARIH1, ARPC1A, ATP6V1D, B4GALT1, BDKRB2, BTLA, C1QA, CACNA1D, CAMK2A, CAP1, CCL27, CCR5, CD247, CD58, CDC16, CDC6, CDK7, CHD4, CHRNB2, CHRNB4, CNGA4, CNIH3, COL28A1, CPT1B, CRK, CSF2RB, CSNK1D, CXCL16, CXCL8, CYP2E1, CYP4F2, DAAM1, DCTN2, DCXR, DGKQ, DIO2, DUSP16, DUSP4, DUSP5, DUSP6, DUSP7, DUSP9, EDAR, EGF, EGFR, ELOB, ERBB2, ERBB3, ERCC5, FAM13B, FBLIM1, FBXO4, FER, FGF19, FGF23, FGF3, FGF8, FGFR1, FGFR2, FGFR3, FGFR4, FGG, FZD6, GABRG3, GCNT4, GNAQ, GNGT1, GNPNAT1, GOLGA2, GRSF1, GUSB, H1-3, H2AC1, H2AC14, H2BC12, HCK, HLA-DRB3, HMGB1, HRAS, IFITM3, IRF2, ITCH, ITPR3, JUP, KANSL1, KCNJ2, KL, KLB, LAMC2, LAMTOR3, LIN54, MAD1L1, MAD2L1, MAML3, MAP3K8, MAPK3, MAPK8, MAPKAPK3, MAPRE1, MBD3, MED27, MGLL, MLST8, MME, MMP11, MMP2, MRE11, MRPS18A, MRPS18B, MRPS18C, MT-CO1, NDEL1, NDUFA8, NDUFB8, NOD1, NUDC, NUDT9, NUMB, NUP133, NUP153, NUP188, NUP37, NUP43, NUP58, NUP93, NUP98, OPN1SW, OR13F1, PAFAH1B1, PAPSS2, PARN, PDXK, PF4V1, PFN1, PLA2G12A, PLIN1, PLK1, PLPP5, POLA1, POLE, POLE2, POLR2B, POLR2E, POLR2F, POLR2H, POLR2I, POLR2J, PPP1R1B, PPP2R1A, PPP2R1B, PPP2R5D, PPP4R2, PPT1, PRKACA, PRKACB, PRKACG, PSIP1, PSMA3, PSMA5, PSMB1, PSMB11, PSMB2, PSMB4, PSMC2, PSMC6, PSMD10, PSMD2, PSMD3, PSMD5, PSMD6, PSMD7, PSMD9, PSME2, PSME3, PSME4, PSMF1, PTHLH, PTPN11, PYGB, RAD1, RASGRF2, RELA, RFC5, RHOB, RICTOR, RNF111, RNPS1, RPA2, RPL11, RPL18, RPL26, RPL36, RPL4, RPL41, RPLP1, RPP30, RPS10, RPS12, RPS15, RPS15A, RPS16, RPS18, RPS19, RPS27A, S100B, SAA1, SAP30BP, SAP30L, SEC16B, SEMA6A, SENP5, SERPINF2, SERPINH1, SFN, SKP1, SKP2, SLC13A1, SLC39A2, SLC4A7, SMC1A, SMC6, SMPD2, SOCS3, SPARC, SPP1, SPRED2, ST6GALNAC2, ST8SIA2, TCEA1, TFRC, TPCN2, TPR, TRAPPC4, TRAPPC6A, TUBB4A, TXK, UBA52, UBB, UBE2C, ULK1, VANGL2, VCL, WRN, XPA, YWHAG, ZNF830

Column: pcbi.1004765.s016.xlsx-A_Reactome_gene_lists-Unnamed_64
Genes (252): ACP5, AGO3, AGT, APOD, APP, ARHGEF25, ARIH2, ARPC1B, ATP6V1E1, B4GALT2, BRS3, BTRC, C1QB, CACNA1G, CAMK2B, CAP2, CCL28, CCR6, CD28, CD63, CDC23, CDC7, CDKN1A, CHD9, CHRNB3, CHRND, CNGB1, COL1A1, COL2A1, CPT2, CRKL, CSK, CXCL2, CXCL9, CYP2F1, CYP4F22, DCTN3, DGKZ, DIAPH1, DIO3, DSE, DUSP2, DUSP5, DUSP6, DUSP7, DUSP8, EDARADD, EEF2K, EGFR, ELOA, ELOC, ERBB2, ERBB3, ERBB4, ERCC6, FBXO44, FERMT2, FES, FGD1, FGF2, FGF3, FGF4, FGF9, FGFR2, FGFR3, FGFR4, FOXO1, FZD7, GABRQ, GNB1, GNGT2, GOLGA2, GORASP1, GTF2A1, GXYLT1, H1-4, H2AC4, H2BC1, H2BC13, HLA-A, HLA-DRB4, HMGB2, IFNA1, IGL, IKBKB, IRF3, KANSL2, KCNB1, KCNJ3, KEAP1, KLB, LAMA3, LAMTOR4, LCK, LIN9, MAD2L1, MAMLD1, MAPK1, MAPK7, MAPK9, MAPRE1, MCM10, MED29, MEF2A, MIA2, MMP12, MMP9, MNAT1, MRPS18B, MRPS18C, MRPS21, MT-CO2, MTM1, MTOR, MUS81, MYO5A, NDUFA9, NDUFB9, NOD2, NSL1, NUF2, NUP155, NUP160, NUP205, NUP42, NUP43, NUP50, NUP58, NUP98, OR13G1, P3H1, PAICS, PAK1, PDE6A, PDIA5, PDS5A, PDZD11, PIK3CA, PLAAT3, PLCB1, PLK4, POLA2, POLE2, POLH, POLR2C, POLR2F, POLR2H, POLR2I, POLR2J, POLR2K, PPARA, PPP2CA, PPP2R1B, PPP2R5A, PPT2, PRKACG, PRKAR1A, PRKAR2B, PRKCD, PSMA1, PSMA4, PSMA6, PSMB10, PSMB2, PSMB3, PSMB5, PSMC3, PSMD1, PSMD11, PSMD3, PSMD4, PSMD6, PSMD7, PSMD8, PSME1, PSME3, PSME4, PSMF1, PTPN11, PTPN2, PYGL, RAD1, RAD17, RAMP1, RELA, RHEB, RHOC, RIPK2, RPA1, RPA3, RPL12, RPL18A, RPL26L1, RPL36A, RPL41, RPL5, RPLP2, RPP38, RPS11, RPS13, RPS15A, RPS16, RPS17, RPS19, RPS2, RPS27A, RPS6KA1, SAA1, SAP30L, SEC22A, SEMA6D, SERPING1, SIKE1, SIN3A, SKP1, SKP2, SLBP, SLC13A2, SLC26A1, SLC39A3, SLC4A8, SMC1A, SMC1B, SMPD3, SNW1, SP100, SPRED3, SRC, SRGN, ST6GALNAC3, ST8SIA3, STAT1, SURF1, TGOLN2, THBS1, TLL1, TRAPPC5, TRAPPC6B, TRDN, TRIM25, TUBB4B, UBA52, UBB, UBC, UBE2D1, UVRAG, VAV1, VEGFD, VIM, WNT5A, XRCC2, ZNF830

Column: pcbi.1004765.s016.xlsx-A_Reactome_gene_lists-Unnamed_65
Genes (242): ACSBG1, AGO4, AKR1B1, AQP1, AREG, ARHGEF3, ARPC1A, ARPC2, ATP6V1E2, B4GALT3, C1QC, C3, CACNA1H, CAMK2D, CCL3, CCR7, CD24, CD320, CD84, CDC26, CDCA5, CDKN1B, CHRNB4, CHRNE, CLNS1A, CNTRL, COL1A2, COL3A1, CREBBP, CSF2, CTSC, CUL3, CXCL3, CXCR1, CYP2J2, CYP4F3, DIAPH2, DLD, DLG4, DSEL, DUSP4, DUSP6, DUSP7, DUSP8, DUSP9, DYNC1H1, EGF, ELOB, ERBB2, ERBB3, ERBB4, ERCC8, EREG, FBXO6, FGA, FGD2, FGF20, FGF4, FGF5, FGFR1, FGFR3, FGFR4, FGG, FLNA, FOXO3, FZD8, GABRR1, GCNT7, GNB2, GORASP1, GORASP2, GPBAR1, GTF2A2, GXYLT2, H2AC4, H2AC6, H2BC14, H2BC3, HLA-DRB5, HMGA1, HMGB1, IFNA10, IKBKG, IRF7, KANSL3, KCNC2, KCNJ4, KLHL13, KPNA1, LAMB3, LAMTOR5, LCK, MAPK10, MAPKAP1, MAPKAPK2, MAPRE1, MCM2, MDK, MED30, MEF2C, MIS12, MMP13, MRPS18C, MRPS21, MRPS22, MT-CO3, MTA1, MTMR1, MYBL2, MYH10, NBN, NDUFAB1, NDUFC1, NFKB1, NR4A1, NUDC, NUP107, NUP160, NUP210, NUP37, NUP42, NUP50, NUP54, NUP58, OR13H1, P3H2, PAX6, PDCD6IP, PDE6B, PDIA6, PDS5B, PELI1, PFAS, PIK3CB, PLA2G1B, PLCB2, PNPO, POLE, POLK, POLR2D, POLR2H, POLR2J, POLR2K, POLR2L, POT1, PPARG, PPP2CB, PPP2R1A, PPP2R5B, PPP2R5D, PRKAR1A, PRKAR1B, PRKCE, PSMA2, PSMA5, PSMA7, PSMB11, PSMB3, PSMB4, PSMB6, PSMC4, PSMD10, PSMD12, PSMD4, PSMD5, PSMD7, PSMD8, PSMD9, PSME2, PSME4, PSMF1, PTPN6, PYGM, RAB8A, RAC1, RAD17, RAD50, RAMP2, RELA, RELB, RHOA, RHOG, RPA2, RPL13, RPL19, RPL27, RPL37, RPL5, RPL6, RPP40, RPS10, RPS12, RPS14, RPS16, RPS17, RPS18, RPS2, RPS20, RPS27A, RPS6, RPS6KA2, SCD, SEC22B, SEMA7A, SIN3A, SIN3B, SKP1, SLC13A3, SLC26A2, SLC39A4, SLC4A9, SMC3, SMPD4, SNRPB, SOD1, ST6GALNAC4, ST8SIA4, STAG1, STAT2, SYNGAP1, TACO1, TANK, TBL1X, TF, TLL2, TNC, TPD52, TRA, TRAPPC6A, TRAPPC9, TRPA1, TUBG1, UBA52, UBB, UBC, UBE2D1, UBE2E1, VAV2, VCP, WDR45, XRCC3, XRCC5

Column: pcbi.1004765.s016.xlsx-A_Reactome_gene_lists-Unnamed_66
Genes (238): ACSBG2, AGRN, AKR1B15, AQP10, ARFGAP1, ARHGEF4, ARPC1B, ARPC3, ATP6V1F, B4GALT4, C1R, C3AR1, CACNA1I, CALM1, CAMK2G, CCL3L1, CCN2, CCR8, CD36, CD72, CD9, CDC27, CDCA8, CDKN2A, CHRND, CHRNG, CLP1, COL3A1, COL4A1, CREB1, CSF2RA, CTSZ, CXCL5, CXCR2, CYP2R1, CYP4F8, DAB2IP, DIAPH3, DLST, DUSP1, DUSP5, DUSP7, DUSP8, DUSP9, DYNC1I2, EGF, EGFR, ELOA, ENO1, ERBB3, ERBB4, EREG, EXO1, FBXW11, FGA, FGB, FGD3, FGF22, FGF5, FGF6, FGFR2, FGFR4, FGG, FLNC, FN1, FOXO4, GABRR2, GALNT17, GNAO1, GNB3, GOSR2, GTF2B, H2AB1, H2AC6, H2AC7, H2BC15, HAS1, HMGB2, HRH2, IFI30, IFNA14, IGLL5, IRS1, ITPK1, KAT2A, KCNG2, KCNJ5, KLHL20, KPNA1, KPNB1, LAMC2, LRPPRC, MAPK11, MAPKAP1, MAPKAPK3, MCM3, MDM2, MED31, MFNG, MIS12, MMP14, MNAT1, MRPS21, MRPS22, MRPS23, MT-CYB, MTA2, MTMR14, MUC1, MYD88, MYH11, NDC80, NDE1, NDUFAF2, NDUFC2, NHEJ1, NRG1, NUF2, NUP133, NUP188, NUP214, NUP42, NUP43, NUP54, NUP62, OR13J1, P3H3, PCSK1, PDE6G, PELI2, PIK3R1, PLA2G2A, PLA2G4B, PLCB3, PLK1, PNP, POLE2, POLQ, POLR2A, POLR2E, POLR2K, POLR2L, POM121, PPARGC1A, PPCDC, PPP2R1A, PPP2R5C, PRIM1, PRKACA, PRKAR1B, PRKAR2A, PSMA3, PSMA6, PSMA8, PSMB2, PSMB4, PSMB5, PSMB7, PSMC5, PSMD11, PSMD13, PSMD5, PSMD6, PSMD8, PSMD9, PSME1, PSME3, PSMF1, PTTG1, RAD50, RAD9A, RAMP3, RANBP9, RBSN, RELA, RIPK1, RIPK2, ROCK1, RPA3, RPL13A, RPL21, RPL27A, RPL37A, RPL6, RPL7, RPS11, RPS13, RPS15, RPS17, RPS18, RPS19, RPS20, RPS21, RPS27A, RPS6KA1, RPS6KA3, RPS6KB1, SEC22C, SIN3B, SIRT6, SLC13A4, SLC25A1, SLC35B2, SLC39A5, SLC5A5, SMARCA5, SMC5, SNRPD3, SOCS1, SPARC, SPHK1, SPO11, ST8SIA5, STAG2, SYK, TAB1, TAX1BP1, TBL1XR1, TGFB1, TIGAR, TLN1, TPD52L1, TRAPPC6B, TRB, TRPC1, TUBG2, TYK2, UBA52, UBA7, UBB, UBC, UBE2D3, USO1, VAV3, VCAM1, WDR45B, WEE1, XRCC6

Column: pcbi.1004765.s016.xlsx-A_Reactome_gene_lists-Unnamed_67
Genes (230): ACSF2, AGT, AKR1C1, AQP11, ARFGEF2, ARHGEF6, ARPC2, ARPC4, ATP6V1G1, B4GALT5, C1S, C5, CACNA1S, CALR, CAMK4, CCL4, CCR9, CD4, CDC42, CDK1, CDK2, CDKN2B, CHRNE, CNOT1, COL4A1, COL4A2, COMT, CREBBP, CSF2RB, CXCL6, CXCR3, CYP1A1, CYP2S1, CYP51A1, DAB2, DLG4, DUOX1, DUSP10, DUSP6, DUSP8, DUSP9, DYNC2H1, EGF, EGFR, EGR1, EIF4B, ENO2, ERBB4, EREG, EYA1, FBXW11, FBXW7, FGB, FGD4, FGF1, FGF23, FGF6, FGF7, FGFR3, FGG, FN1, FOS, FRS2, FYB1, FYN, GABRR3, GNAT2, GNB4, GRIA1, GTF2E1, H2AC11, H2AC7, H2AX, H2BC17, H2BC5, HAS2, HTR4, IFNA16, IRS2, JAK2, KAT2B, KCNJ11, KCNJ6, KIF11, KLHL21, KPNA1, KPNB1, LIMS1, LMNA, LOX, LRP1, MAML1, MAPK14, MAPKAPK5, MCM4, MDM2, MED4, MIB1, MMP15, MRPS22, MRPS23, MRPS24, MT-ND1, MTA3, MTMR2, MUC12, MYBL2, MYH14, NDC80, NDE1, NDUFAF3, NDUFS1, NEDD1, NFKB1, NRG2, NUP107, NUP160, NUP205, NUP35, NUP62, NUP85, OR14A16, PALB2, PCSK2, PELI3, PIK3R2, PIWIL1, PLA2G2D, PLB1, PMF1, POLR2B, POLR2F, POLR2L, PPAT, PPCS, PPP2CA, PPP2R1B, PPP2R5B, PPP2R5D, PPP3CA, PPP4C, PRIM2, PRKAR2A, PRKAR2B, PRPF19, PSMA4, PSMA7, PSMB1, PSMB3, PSMB5, PSMB6, PSMB8, PSMC6, PSMD12, PSMD14, PSMD6, PSMD7, PSMD9, PSME1, PSME2, PSME4, PTTG1, RAD51, RAD9B, RAE1, RB1, RBBP4, RDX, RELA, RIPK2, ROCK2, RPL14, RPL22, RPL28, RPL38, RPL7, RPL7A, RPS12, RPS14, RPS15A, RPS18, RPS19, RPS2, RPS21, RPS23, RPS27A, RPS6KA2, RPS6KA5, RPTOR, RTCB, SCT, SDCCAG8, SEC23A, SIRT1, SKP1, SLC13A5, SLC25A1, SLC35B3, SLC39A6, SLC5A8, SMC6, SNRPE, SOCS3, SPHK2, SRGN, ST8SIA6, STAG1, SUDS3, SUMO1, TAB2, TBK1, TECR, TGFB2, THEM4, TLE1, TP53, TRAPPC9, TREM2, TRPC3, TUBGCP2, TXNDC5, UBB, UBC, UBE2M, USP18, VTN, WEE1, WIPI1, YKT6, ZBP1

Column: pcbi.1004765.s016.xlsx-A_Reactome_gene_lists-Unnamed_68
Genes (230): ACSF3, AGTR1, AKR1C2, AQP2, ARHGEF7, ARL2, ARPC3, ARPC5, ATP6V1G2, B4GALT6, C2, C5AR1, CACNB1, CANX, CASP2, CAVIN1, CCL5, CCRL2, CD80, CDK11A, CDK2, CDK4, CDK5, CDKN2C, CHRNG, CNOT10, COL4A2, COL4A3, CPLX1, CSK, CSNK1D, CXCL8, CXCR4, CYP2U1, CYP4A11, CYP7A1, DNAJC6, DNAL4, DSN1, DUOX2, DUSP1, DUSP16, DUSP7, DUSP9, DYNC2LI1, EGF, EGFR, EIF2AK2, EIF4E, ENO3, ERBB2, EREG, ESR1, EYA2, FBXW8, FCER1A, FGF1, FGF10, FGF3, FGF7, FGF8, FGFR4, FN1, FRS2, FRS3, FYN, GDI1, GNAI1, GNB1, GNB5, GTF2E2, H2AC12, H2AC14, H2AZ1, H2BC9, H3C1, HAS3, HTR6, IFNA17, JMJD1C, KAT5, KCNJ8, KCNS3, KIF15, KIT, KLHL9, KPNB1, LCK, LIMS2, LMAN1, LMNB1, LOXL1, MAML2, MAPK3, MARCO, MCM5, MDM2, MED6, MIB2, MMP16, MRPS23, MRPS24, MRPS25, MT-ND2, MTERF1, MTMR3, MUC13, MYH9, NDE1, NDEL1, NDUFAF4, NDUFS2, NEK2, NFKB2, NRG3, NUP133, NUP210, NUP37, NUP85, NUP88, NUP98, OR14A2, PARP1, PIWIL2, PLA2G2E, PLA2G7, PLCG1, PNLIP, POLR2C, POLR2G, PPP1CC, PPP2CA, PPP2CB, PPP2R5D, PPP2R5E, PPP3CB, PPP4R2, PREB, PRKAR2B, PRKCA, PRPF19, PRPF4, PRSS1, PSMA5, PSMA8, PSMB10, PSMB4, PSMB6, PSMB7, PSMB9, PSMD1, PSMD13, PSMD2, PSMD7, PSMD8, PSME1, PSME2, PSME3, PSMF1, RAB11A, RAD51AP1, RAN, RANBP2, RBBP4, RBBP7, RFC2, RIPK2, RIPK3, RPL15, RPL23, RPL29, RPL39, RPL7A, RPL8, RPS13, RPS15, RPS16, RPS19, RPS2, RPS20, RPS23, RPS24, RPS27A, RPS6KA1, RPS6KA3, RRAGA, RRM1, RTN4, RUVBL1, RXRA, S100A12, SCTR, SEC23IP, SEH1L, SFI1, SLC14A1, SLC25A10, SLC35D1, SLC39A7, SLC6A12, SMARCA5, SNRPF, SOS1, SP100, SPTLC1, STAG2, STX4, SUMO2, TAB3, TAF1A, TCEA1, TECRL, TGFB3, TLE2, TNF, TNFAIP3, TNFRSF14, TP63, TRPC4, TUBGCP3, TYROBP, UAP1, UBA52, UBC, UBE2C, UCHL5, USO1, VAMP2, WIPI2, XAF1

Column: pcbi.1004765.s016.xlsx-A_Reactome_gene_lists-Unnamed_69
Genes (230): ACSL1, AFDN, AGTR2, AKR1C3, AQP3, ARHGEF9, ARPC4, ARSA, ATP6V1G3, AURKB, BET1, C3, CACNB2, CALCA, CARD11, CASP3, CCL7, CD86, CDK11B, CDK5, CDK5R1, CDK6, CDKN2D, CGA, CNOT11, COL4A4, COL7A1, COMT, CREB1, CSNK1E, CUL3, CXCL9, CXCR5, CYP2W1, CYP7A1, CYP7B1, DNASE2, DNM1, DUSP10, DUSP2, DUSP8, DVL1, DYNLL1, EGF, EGFR, EIF4A1, EIF4EBP1, ENOPH1, EPM2A, ERBB2, ERBB3, EYA3, FCER1G, FCGR1A, FGA, FGF10, FGF16, FGF4, FGF8, FGF9, FGG, FRS2, FRS3, FYN, GAB1, GAB2, GDI2, GNAI2, GNB2, GNG10, GRB2, GTF2F1, H2AC14, H2BC1, H2BC11, H2BC12L, H4C1, HEXA, HTR7, IFNA2, KAT6A, KCNJ9, KDM1A, KIF18A, KITLG, LIG1, LMAN1L, LMNA, LNPEP, LOXL2, LY96, MAML3, MAPK7, MARCKS, MASP1, MCM6, MED7, MINK1, MLST8, MMP17, MRPS24, MRPS25, MRPS26, MT-ND3, MTMR4, MUC15, MYL12A, NCOR2, NDEL1, NDUFAF5, NDUFS3, NEDD1, NFIA, NFKBIA, NINL, NRG4, NSL1, NUP160, NUP214, NUP43, NUP88, NUP93, OR14C36, PAFAH1B1, PARP2, PIWIL4, PLA2G2F, POLR2D, POLR2H, POMC, PPEF1, PPIA, PPP2CA, PPP2CB, PPP2R1A, PPP3CA, PPP3R1, PRKG1, PRPF4, PRPF6, PRSS3, PSMA1, PSMA6, PSMB1, PSMB11, PSMB5, PSMB7, PSMB8, PSMC1, PSMD10, PSMD14, PSMD3, PSMD8, PSMD9, PSME2, PSME3, PSME4, RAB3IP, RAD1, RAD51B, RANBP2, RAP1A, RB1, RBBP4, RBBP7, RFC3, RLN1, RPL17, RPL23A, RPL3, RPL3L, RPL8, RPL9, RPS14, RPS15A, RPS17, RPS2, RPS20, RPS21, RPS24, RPS25, RPS27A, RPS6KA1, RPS6KA2, RPS6KA5, RRAGB, RRM2, RRN3, S100B, SEC24A, SEC31A, SHH, SKP1, SLC14A2, SLC25A11, SLC2A4, SLC39A8, SLC6A14, SMPD2, SNRPG, SOS2, SPTLC2, STAG1, STAG3, STAT1, STXBP3, SUDS3, SULT1A1, SUMO1, SUMO3, TAF1B, THBS1, THEM4, THG1L, TIMELESS, TLE3, TNFRSF11A, TNIP2, TRAF2, TRPC4AP, TSC1, TUBGCP4, UBA52, UBB, UBE2C, UBE2D1, UBE2E1, USP15, VAMP7, YKT6

Column: pcbi.1004765.s016.xlsx-A_Reactome_gene_lists-Unnamed_70
Genes (229): ACSL3, AHCTF1, AKR1C4, AQP4, ARPC5, ARRB1, ARSB, ATP6V1H, B9D2, BLM, C4A, CACNB3, CALCB, CASP9, CCR1, CD8B, CDK2, CDKN1A, CDT1, CEACAM1, CFL1, CHRM1, CNOT2, COL4A5, COLEC11, CPLX1, CXCR1, CXCR6, CYCS, CYP39A1, CYP8B1, DAB2IP, DECR1, DLG1, DNM1, DNM2, DUSP16, DUSP4, DUSP9, DVL2, DYNLL2, EGFR, EIF4A2, EIF4G1, ERBB2, ERBB3, ERBB4, ETHE1, EXT1, EYA4, FGA, FGB, FGF16, FGF17, FGF5, FGF9, FGFR1, FN1, FRS3, FYN, GAB2, GAS6, GMIP, GNAI3, GNB3, GNG11, GRB2, GTF2F2, H2AC18, H2BC1, H2BC12, H2BC3, H3-3A, HEXB, IAPP, IFNA21, ILK, KAT6B, KCNK1, KIF11, KIF20A, KL, LIG4, LMAN2, LMNB1, LOXL3, LRR1, MAGED1, MAMLD1, MAPK8, MCM7, MED8, MLST8, MLX, MMP19, MOV10, MRPS25, MRPS26, MRPS27, MSR1, MT-ND4, MTMR6, MUC16, MYL12B, NDUFAF6, NDUFS4, NEK2, NFIB, NFKBIB, NSL1, NUDC, NUMA1, NUP35, NUP37, NUP50, NUP85, NUP93, NUP98, OR14I1, PALS1, PAXIP1, PDGFA, PDS5A, PLA2G3, PLD6, POLR2E, POLR2I, PPIL2, PPP2CB, PPP2R1A, PPP2R1B, PPP3CB, PRICKLE1, PRKCA, PRKG2, PRPF6, PRPF8, PSMA2, PSMA7, PSMB10, PSMB2, PSMB6, PSMB8, PSMB9, PSMC2, PSMD11, PSMD2, PSMD4, PSMD9, PSME1, PSME3, PSME4, PSMF1, PTGIS, RAB27A, RAB8A, RAD17, RAD51C, RAPGEF3, RBBP7, RFC1, RFC4, RPA1, RPL10, RPL18, RPL24, RPL30, RPL4, RPL9, RPLP0, RPS15, RPS16, RPS18, RPS20, RPS21, RPS23, RPS25, RPS26, RPS27A, RPS6KA1, RPS6KA2, RPS6KA3, RRAGC, RRM2B, RRP8, S100A12, SAA1, SEC24B, SEC61A1, SEH1L, SLC15A1, SLC25A12, SLC40A1, SLC6A15, SMARCD3, SMO, SORCS3, SPTLC3, SRRM1, SSNA1, STAG2, SULT1A2, SUMO1, SUMO2, SUN1, SUV39H1, TAF1A, TAF1C, TBXA2R, TDG, TF, THEM5, TIMP1, TIPIN, TLE4, TNFRSF11B, TP53RK, TRAF3, TRAF6, TRPC5, TSC2, TUBGCP5, UBB, UBC, UBE2D1, UBE2E1, UBE2L6, USP9X, VAMP8

Column: pcbi.1004765.s016.xlsx-A_Reactome_gene_lists-Unnamed_71
Genes (228): ACSL4, AHCYL1, AKR1D1, AQP5, ARHGAP45, ARRB1, ARRB2, ARSD, ATP7A, BAIAP2, BMI1, C4B, CACNB4, CALCR, CBL, CCR10, CD19, CD9, CDK4, CDKN1B, CEACAM6, CENPA, CEP43, CHL1, CHRM2, CNOT3, COL4A6, COLEC12, CREB1, CXCR2, CYP3A4, CYS1, DGAT1, DLG3, DLG4, DNM2, DNM3, DRD2, DUSP2, DUSP5, DVL3, DYNLRB1, EGF, EIF4A3, EPHX1, ERBB2, ERBB3, ERBB4, ERBIN, EREG, EXT2, FAAP100, FAH, FGB, FGF1, FGF17, FGF18, FGF6, FGFR1, FGFR2, FRS2, FYN, FZR1, GNA11, GNAL, GNB4, GNG12, GRAP2, GRB2, GRIN1, GSK3A, GTF2H1, H2AC20, H2BC13, H2BC3, HDAC8, HMMR, IFNA4, IGL, INSL3, KAT7, KCNK10, KIF15, KIF22, KLB, LMAN2L, LOXL4, LRRC41, LY96, MAPK8, MAPK9, MCM8, MED1, MED9, MLXIPL, MMP2, MNAT1, MOV10, MRPS26, MRPS27, MRPS28, MT-ND4L, MTMR7, MTOR, MUC17, MYL6, NDUFAF7, NDUFS5, NFIC, NINL, NOD1, NUDC, NUF2, NUP37, NUP43, NUP54, NUP58, NUP98, ODF2, OR14J1, PARD3, PATJ, PCNA, PDGFB, PDS5B, PLA2G4A, POLR2A, POLR2F, POLR2J, PPP2R1A, PPP2R1B, PPP2R2A, PPP3CC, PRKCA, PRKCQ, PROC, PRPF8, PSMA3, PSMA8, PSMB11, PSMB3, PSMB7, PSMB9, PSMC1, PSMC3, PSMD12, PSMD3, PSMD5, PSME1, PSME2, PSME4, PSMF1, PTBP1, PTGIR, PTGS2, RAD50, RAD51D, RAPGEF4, RBX1, REN, RFC2, RFC5, RPA2, RPGRIP1L, RPL10A, RPL18A, RPL26, RPL31, RPL41, RPLP0, RPLP1, RPS15A, RPS17, RPS19, RPS21, RPS23, RPS24, RPS26, RPS27, RPS27A, RPS6KA2, RPS6KA3, RPS6KA4, RRAGD, S100B, SAA1, SAP130, SEC24C, SEC61A2, SKP1, SLC15A2, SLC25A13, SLC41A1, SLC6A18, SOS1, SREBF1, SRSF1, STAT3, STS, SULT1A3, SUMO1, SUMO3, SUN2, TAF1A, TAF1B, TAF1D, TGFB1, TIAM1, TK1, TLN1, TNFRSF12A, TNRC6A, TOP3A, TPR, TRAF6, TRIM10, TRPC6, TUBA1A, TUBGCP6, TXN, UBA52, UBC, UBE2C, UBE2E1, UBE2N, WNT1, WWTR1, YIPF6

Column: pcbi.1004765.s016.xlsx-A_Reactome_gene_lists-Unnamed_72
Genes (228): ACSL5, AKAP13, ALAS1, AQP6, ARRB2, ARSL, ATP7B, AVP, BCR, BRCA1, C4BPA, CACNG2, CALCRL, CBLB, CCR2, CD28, CDC37, CDK5RAP2, CDKN2A, CEACAM8, CENPC, CHRM3, CLASP1, CNOT4, COL5A1, COPA, CXCR3, CYP3A43, DAP3, DGAT2, DLG1, DLG4, DRD3, DTNBP1, DUSP1, DUSP4, DUSP6, DYNLRB2, EGFR, EIF4E, ERBB3, ERBB4, ERCC6L, EREG, FAAP20, FBP1, FDX1, FGA, FGF1, FGF10, FGF18, FGF19, FGF7, FGFR1OP2, FGFR2, FGFR3, FOLH1, FRS3, GAN, GNA12, GNAT3, GNB5, GNG13, GRB2, GRIN1, GRIN2A, GSK3B, GTF2H2, H2AC4, H2BC14, H2BC21, H2BC5, HPSE, IFNA5, INPP5B, IQGAP1, KAT8, KCNK13, KIF18A, KIF23, KRAS, LHB, LRSAM1, MAGED1, MAGT1, MAPKAPK2, MAPT, MDC1, MED10, MMP13, MMP20, MOV10, MRPS27, MRPS28, MRPS30, MT-ND5, MTF1, MTOR, MUC19, MYL9, NCBP1, NDUFB1, NDUFS6, NFIX, NGF, NOD2, NR4A1, NUF2, NUMA1, NUP107, NUP42, NUP43, NUP58, NUP62, NUP85, OCRL, OFD1, OR14K1, PAFAH1B1, PARD6A, PDGFRA, PFKFB1, PIAS4, PLA2G4B, PLK1, POLR2B, POLR2G, POLR2K, PPP2R1B, PPP2R3B, PPP2R5D, PPP3R1, PRKCB, PROCR, PSMA4, PSMB1, PSMB2, PSMB4, PSMB8, PSMC1, PSMC2, PSMC4, PSMD13, PSMD4, PSMD6, PSME2, PSME3, PSMF1, PTBP1, PTCH1, PTPN11, QPRT, RAD51, RAD52, RB1, RBM5, RBP1, RFC3, RNF168, RPA3, RPL11, RPL19, RPL26L1, RPL32, RPL5, RPLP1, RPLP2, RPS16, RPS18, RPS2, RPS23, RPS24, RPS25, RPS27, RPS27A, RPS6KA3, RPS6KA5, RRN3, SAA1, SAP18, SCARA5, SCLT1, SEC11A, SEC24D, SEC61B, SKP1, SLC15A3, SLC25A4, SLC41A2, SLC6A19, SOS2, SREBF2, SRSF11, STK11, SULT1B1, SUMF1, SUMO2, SYCE1, TAB1, TAF1B, TAF1C, TBP, TFPT, TGFB2, TIAM2, TK2, TMSB4X, TNFRSF13B, TOPBP1, TPI1, TPR, TPRKB, TRIB3, TRIM14, TRIM25, TRPC7, TUBA4A, TXNRD1, UBA52, UBB, UBE2C, UBE2D1, UBE2I, USP18, USP7, WNT10A, XPO1, YWHAE

Column: pcbi.1004765.s016.xlsx-A_Reactome_gene_lists-Unnamed_73
Genes (221): ACSL6, AKAP9, ALB, AQP7, ARSF, ART1, ATP8A1, AVPR1A, BIRC5, C1GALT1, C4BPB, CACNG3, CASR, CCR3, CD160, CD80, CDK6, CDK7, CDKN2B, CENPE, CHRM4, CLASP2, CNOT6, COL5A2, COPB1, CXCR4, CYP3A5, DCTN1, DLG3, DNAJC5, DRD4, DUSP10, DUSP5, DUSP7, ECHS1, EIF4E2, ERBB2, ERBB4, EREG, EVL, EXOC1, FAAP24, FBP2, FDX2, FGA, FGB, FGF10, FGF16, FGF19, FGF2, FGF8, FGFR2, FGFR3, FGFR4, FYN, GNA13, GNB1, GNG10, GNG2, GRIN1, GRIN2A, GRIN2B, GTF2H3, H2AC6, H2BC15, H2BC5, H2BC9, H3C15, HBEGF, HECTD1, HPSE2, IFNA6, IGLL5, ITGA6, ITSN1, KCNK16, KIF20A, KIF26A, LCK, LHCGR, LTN1, MAN1A1, MAPK8, MAPKAPK3, MBIP, MDM2, MED12, MMP20, MMP24, MRPS28, MRPS30, MRPS31, MT-ND6, MUC2, NCBP2, NCK2, NCOA1, NDUFB10, NDUFS7, NR4A1, NRG1, NUP107, NUP133, NUP42, NUP50, NUP85, NUP98, NXF1, ODF2, OPTN, OR14L1, PARD6B, PCYT1A, PDGFRB, PDS5A, PELI1, PHC1, PKLR, PLA2G4C, PMF1, POLD1, POLR1A, POLR2C, POLR2H, POLR2L, PPP2R5A, PRIM1, PRKACA, PRKCG, PROS1, PSMA5, PSMB10, PSMB3, PSMB5, PSMB9, PSMC2, PSMC3, PSMC5, PSMD14, PSMD5, PSMD7, PSME3, PSME4, PTCH2, PTPN11, PTPN6, RAC1, RAD51AP1, RAD9A, RBM5, RBM8A, RBP2, RFC4, RFK, RNF8, RPL12, RPL21, RPL27, RPL34, RPL6, RPLP2, RPS10, RPS17, RPS19, RPS19BP1, RPS20, RPS24, RPS25, RPS26, RPS27A, RPS28, RPS6KA5, RPS6KA6, S100A12, SAP30, SCARB1, SDCCAG8, SEC11C, SEC31A, SEC61A1, SEC61G, SKP1, SLC15A4, SLC25A5, SLC44A1, SLC6A20, SQSTM1, SRSF2, STRADA, SULT1C2, SUMF2, SUMO3, SYCE2, TAB2, TAF1A, TAF1C, TAF1D, TBL1X, TGFB3, TNFRSF13C, TP53BP1, TRDMT1, TRIM17, TRIO, TRPM1, TTF1, TTN, TUBB, TXN, UBA52, UBB, UBC, UBE2D1, UBE2E1, UVSSA, VAV1, WNT10B, WRN, YWHAB, YWHAG, ZFYVE9

Column: pcbi.1004765.s016.xlsx-A_Reactome_gene_lists-Unnamed_74
Genes (221): ABRAXAS1, ACSM1, AKR1B10, ALDH3A2, AQP8, ARHGAP8, ARSG, ASB1, ATP8A2, AVPR1B, C1GALT1C1, C5, CACNG4, CCK, CCR4, CD19, CD86, CDK7, CDK8, CDKN2C, CENPF, CFD, CHRM5, CLTA, CNOT6L, COL5A3, COPB2, CXCR5, CYP3A7, DCTN2, DLG4, DUSP16, DUSP6, DUSP8, ECI1, EIF4E3, EPB41L1, ERBB3, EREG, EXOC2, FDXR, FGA, FGB, FGF1, FGF16, FGF17, FGF2, FGF20, FGF21, FGF9, FGFR3, FGFR4, FGG, FLNA, FPR1, FTCD, GAB2, GNA14, GNB2, GNG11, GNG3, GRIN2A, GRIN2B, GRIN2C, GTF2H4, H2AC7, H2BC11, H2BC17, H2BC26, H2BC9, HECTD3, HRAS, HS2ST1, IFNA7, ITGB1, KALRN, KCNK17, KIF22, KIF2A, LIMK1, MALT1, MAN1A2, MAPT, MASP1, MC1R, MCRS1, MED13, MEF2A, MGRN1, MMP25, MMP3, MRE11, MRPS30, MRPS31, MRPS33, MUC20, NCOA2, NCSTN, NDUFA1, NDUFB11, NDUFS8, NEDD4L, NMT1, NRG1, NRG2, NUP133, NUP160, NUP54, NUP88, OFD1, OR1A1, PABPN1, PAFAH1B1, PARD6G, PCYT1B, PDCD6IP, PDPK1, PDS5B, PELI2, PHC2, PLA2G4D, PLCB1, POLD2, POLR1B, POLR1F, POLR2D, POLR2I, PPIE, PPP1CC, PPP2R5B, PRIM2, PRKACB, PRKG1, PSMA6, PSMB11, PSMB4, PSMB6, PSMC1, PSMC3, PSMC4, PSMC6, PSMD2, PSMD6, PSMD8, PSME4, PSMF1, PTPN11, RAC2, RAD51B, RAD9B, RBM8A, RBMX, RBP3, RBX1, RELA, RFC5, RPA1, RPL13, RPL22, RPL27A, RPL35, RPL7, RPS10, RPS11, RPS18, RPS2, RPS21, RPS25, RPS26, RPS27, RPS28, RPS29, S100A12, S100B, SAP30BP, SCARF1, SCN10A, SEC61A2, SEC62, SEH1L, SERPINA1, SHMT1, SLC16A1, SLC25A6, SLC30A5, SLC44A2, SLC6A6, SLC8A1, SRSF3, STRADB, SULT1C4, SYCP1, TAB1, TAB3, TAF1B, TAF1D, TBL1XR1, TBP, TCF7, TDG, THBS1, TIAM1, TNFRSF14, TRIM2, TRIT1, TRPM2, TUBA4A, TUBB4A, TXNRD1, UBA52, UBA7, UBB, UBC, UBE2E1, UGCG, VAV1, WNT11, XAB2, XPC, YES1, YWHAE

Column: pcbi.1004765.s016.xlsx-A_Reactome_gene_lists-Unnamed_75
Genes (218): ACSM2A, AKR1C1, ALDH3B1, AQP9, ARSH, ASB10, ATP8B1, AVPR2, BRK1, C6, CACNG8, CALR, CCKAR, CCR5, CD200, CDK9, CDKN1A, CDKN2D, CENPH, CFL1, CLTB, CNOT7, CNR1, COL6A1, COPE, CXCR6, CYP46A1, DCTN3, DNAJC5, DUSP2, DUSP7, DUSP9, EIF4G1, ELOVL1, ERBB4, EXOC3, FAN1, FGA, FGB, FGF1, FGF10, FGF17, FGF18, FGF20, FGF22, FGFR1, FGFR4, FGG, FMNL1, FMO1, FMOD, FN1, FPR2, GABBR1, GAMT, GNA15, GNB3, GNG12, GNG4, GRB2, GRIN2B, GRIN2C, GRIN2D, GTF2H5, H2AC14, H2BC11, H2BC12, H3-4, H3C1, HERC2, HS3ST1, IFNA8, ITGB4, KCNK18, KIF23, KIF2B, MAN1B1, MAP3K7, MAPK1, MASP2, MC2R, MCF2, MEAF6, MED14, MEF2C, MKRN1, MMP3, MMP7, MRPS31, MRPS33, MRPS34, MUC21, NBN, NCOA3, NDUFA10, NDUFB2, NDUFV1, NELFA, NGEF, NRG2, NRG3, NUP160, NUP37, NUP62, NUP93, OCLN, OPTN, OR1A2, PAPOLA, PARVA, PCM1, PCYT2, PELI3, PFN1, PHC3, PIK3CA, PLA2G4E, PLCB2, PLK1, POLD3, POLR1C, POLR2A, POLR2E, POLR2J, PPP2CA, PPP2R5C, PRKACG, PRKG2, PRPF19, PSMA1, PSMA7, PSMB2, PSMB5, PSMB7, PSMC2, PSMC4, PSMC5, PSMD1, PSMD3, PSMD7, PSMD9, PSMF1, PTPN6, PTTG1, RAC3, RAD51C, RBBP8, RBMX, RBP4, RIPK1, RNPS1, RPA1, RPA2, RPL13A, RPL23, RPL28, RPL35A, RPL7A, RPS11, RPS12, RPS19, RPS20, RPS23, RPS26, RPS27, RPS27A, RPS29, RPS3, S100B, SAA1, SAP30L, SAT1, SCGB3A2, SCN11A, SEC61B, SEC63, SERPINH1, SFI1, SHMT2, SLC16A10, SLC2A1, SLC30A6, SLC44A3, SLC7A1, SLC8A2, SRSF4, ST3GAL4, SULT1E1, SYCP2, TAB2, TAF1C, TBP, TCF7L1, TGFB1, THEM4, TIAM2, TIMP1, TLR10, TLR7, TNFRSF17, TPR, TRIM21, TRMT1, TRPM3, TTF1, TUBB4B, TYMP, UBB, UBC, UBE2C, UBTF, VAPA, VAV2, VCL, WNT16, XPA, XRCC4, YWHAG

Column: pcbi.1004765.s016.xlsx-A_Reactome_gene_lists-Unnamed_76
Genes (219): ACSM2B, AKR1C3, ALOX12, ARHGEF9, ARSI, ASB11, ATP8B2, BDKRB1, BTK, C7, CALM1, CANX, CCKBR, CCR6, CD200R1, CDKN1A, CDKN1B, CEBPB, CENPI, CLEC1B, CLTC, CNOT8, CNR2, COL6A2, COPG1, CYP4A11, DUSP3, DUSP4, DUSP8, DYNC1H1, EDN1, EIF4G2, ELOVL2, EPB41L1, EREG, EXOC4, FANCA, FGB, FGF1, FGF10, FGF16, FGF18, FGF19, FGF22, FGF23, FGFR2, FKBP1A, FMNL2, FMO2, FN1, FPR3, FRS2, G6PC1, GABBR2, GATM, GNAI1, GNB4, GNG13, GNG5, GRIN1, GRIN2C, GRIN2D, H2BC1, H2BC12, H2BC13, H4C1, HBEGF, HLA-A, HS3ST2, IFNAR1, JUP, KAT5, KCNK2, KIF26A, KIF2C, MAN1C1, MAPK3, MAPKAP1, MBL2, MC3R, MCF2L, MED15, MLKL, MMP7, MMP9, MORF4L1, MRPS33, MRPS34, MRPS35, MUC3A, MYD88, NCOA6, NDUFA11, NDUFB3, NDUFV2, NEDD4, NELFB, NRG3, NRG4, NUP37, NUP43, NUP85, NUP98, OR1B1, ORC1, PAFAH1B1, PAK1, PARVB, PCBP1, PCNT, PEMT, PFN2, PIK3CB, PLA2G4F, PLCB3, PLCG2, PMF1, POLD4, POLR1D, POLR1F, POLR1H, POLR2B, POLR2F, POLR2K, PPP2CB, PPP2R5D, PRKAR1A, PSMA1, PSMA2, PSMA8, PSMB3, PSMB6, PSMB8, PSMC3, PSMC5, PSMC6, PSMD10, PSMD4, PSMD8, PSME1, RAD23A, RAD51D, RBBP4, RCVRN, RFC1, RHOA, RIPK2, RNPC3, RPA1, RPA2, RPA3, RPL14, RPL23A, RPL29, RPL36, RPL8, RPS12, RPS13, RPS2, RPS21, RPS24, RPS27, RPS27A, RPS28, RPS3, RPS3A, SAA1, SCN1A, SEC61G, SELE, SERP1, SET, SF3A1, SHH, SIGIRR, SIN3A, SIRT1, SLC16A3, SLC19A1, SLC25A15, SLC2A2, SLC30A7, SLC44A4, SLC7A10, SLC8A3, SPARC, SRSF5, SSNA1, ST6GAL1, SULT2A1, SYCP3, TAB3, TAF1D, TCF7L2, TGS1, TLN1, TLR5, TLR8, TLR9, TNFRSF18, TRAF6, TRIM22, TRMT10A, TRPM4, TTF1, TUBG1, TYMS, UBA2, UBC, UBE2C, UBE2D1, UBE2I, UGP2, VAPB, VAV3, VEGFA, WNT2, XRCC1, YWHAH
